Source: Rummagene, which extracts columns of genes from supplementary tables. Genes are given as human symbols even where the study used another organism, and not in the table's order.

Genes (15): SPAG16, EPDR1, CRISPLD1, COX7B2, XYLT1, ANKRD1, CYBA, AUTS2, MAGEA12, MAGEA1, MAGEA6, OR4Q3, TNFSF15, MAGEA2B, HOXB2
Column: Table_1.xlsx-LCC2mergeLCC9-Unnamed_31
Caption: down-regulated lncRNAs, circRNAs, microRNAs and mRNAs for the three comparison groups were listed in **Supplementary Table 1**  Click here for additional data file

Paper: PMC7723334
